Paper: PMC12419275
Gene lists read by software from the paper's tables and supplementary files (Rummagene). Names were converted to human gene symbols, whatever the organism studied; row order is not kept.

Column: medi-104-e44274.nxml-Table_3-Candidate_target_genes_of_miR-128-3p
Genes (12): PPP2R1B, HP1BP3, RNF38, LAMTOR3, MAPK14, CAPN7, KCNK1, SLC25A37, MYOCD, SMARCA2, RSL24D1, DYNC2LI1

Column: medi-104-e44274.nxml-Table_3-Unnamed_1
Genes (10): SLC66A3, SYNDIG1, TRMT61A, FADS1, UBE2Z, EPO, RAI14, SLC7A5, ITPKC, GALNT14

Column: medi-104-e44274.nxml-Table_3-Unnamed_2
Genes (12): SET, KLF4, KCNK10, AHRR, SQSTM1, PPIF, TMX1, SV2A, CD47, TFEB, SCN9A, RGL2

Column: medi-104-e44274.nxml-Table_3-Unnamed_3
Genes (12): EIF3B, MLYCD, VPS4B, NGFR, KCNE3, PRKAA2, ABCD2, UBE2N, STEAP3, PDIA5, CITED2, OLFM3

Column: medi-104-e44274.nxml-Table_3-Unnamed_4
Genes (12): RERE, STX7, CDCA7L, KAT7, SNIP1, APLNR, UPK1B, THTPA, YWHAB, PPP1CC, MCF2L, CLRN3

Column: medi-104-e44274.nxml-Table_3-Unnamed_5
Genes (11): KIT, UCHL5, PAIP2, OPRL1, DFFB, AK2, SMPD3, SVOP, RPL15, TRIL, CRIPT

Column: medi-104-e44274.nxml-Table_3-Unnamed_6
Genes (12): SERTAD2, SEC61A1, IRS1, GABRB1, CXCL13, PSIP1, SHPK, CCNG1, OSBPL2, CLCA2, GAD1, NDST1

Column: medi-104-e44274.nxml-Table_3-Unnamed_7
Genes (11): CCDC71, SGMS1, KLHL12, ORC5, ECE1, H3-3B, RND3, TBP, MME, TGFBR1, PDE8B

Column: medi-104-e44274.nxml-Table_3-Unnamed_8
Genes (11): BTG2, AQP11, MIEF1, MMD, FURIN, NEDD9, SPG21, PLK2, NPTX1, ARL8B, MLPH

Column: medi-104-e44274.nxml-Table_4-Targets
Genes (6): MAPK14, IRS1, PPP1CC, TGFBR1, NGFR, YWHAB
